Source: Rummagene, which extracts columns of genes from supplementary tables. Genes are given as human symbols even where the study used another organism, and not in the table's order.

Genes (7): CDC50A, CHPF2, FAM234B, KIAA1671, LBR, PLOD1, POFUT2
Column: molce-44-3-136.nxml--Ensembl_ID; molce-44-3-136.nxml--Gene_symbol
Caption: markers observed in all senescent cells through unbiased transcriptomic in vitro analysis (Fig. 1, **Tables 1**)  List of commonly changed genes in senescent cellsCHPF2PLOD1FAM234BTMEM30APOFUT2KIAA1671LBR

Paper: PMC8019598
